Source: Rummagene, which extracts columns of genes from supplementary tables. Genes are given as human symbols even where the study used another organism, and not in the table's order.

Genes (117): ACAD8, ACKR2, ADCY1, AHR, ALG1, ANPEP, AR, BCR, BTN3A1, C1orf56, C4BPA, CA2, CASP2, CAV1, CD19, CD4, CD55, CD79A, CDH1, CDX2, CP, CPA1, CPM, CREBBP, CRH, CSF1R, CSH1, CXCL11, CXCL13, CXCL8, CYP1A2, CYP2E1, CYP3A4, DCT, DNAJB6, DNTT, DSP, EGR3, ERVW-1, FGF4, FOXK2, FOXP3, GALT, GATA3, GATA6, GC, GH1, GSR, HAMP, HLA-G, HPSE, IFNA1, IFNG, IGF1, IL10, IL13, IL15, IL17A, IL1B, IL2, IL3, IL4, IL5, IL6, IL7, IRAK1, JAG1, KLRK1, LGALS1, LILRB2, LILRB4, MADCAM1, MALL, MGAM, MMP2, MMP9, MRLN, MTOR, NELFCD, NR3C2, NTAN1, OPRD1, PAEP, PGR, PIGS, PRC1, PREP, PSMA7, PTBP1, PTGER4, PTGS2, RBP4, RELB, RENBP, SET, SGPL1, SI, SIRT1, SLC14A1, SMO, SPIC, TBCC, TEAD1, TEC, TECR, TGFB1, THPO, TJP1, TLR2, TLR3, TLR4, TNF, TNFRSF4, TNFSF11, TNIP1, TXN, VCAM1
Column: Table_1.XLSX-supplementary_table_1-Gene_name
Caption: including their PageRank score. EG/MG/LG, early/mid/late gestation. Descriptions of the genes are described in **Supplementary Table 1**  Descriptions of the prioritized genes listed in Table 6  Click here for additional data file

Paper: PMC7182036
